Paper: PMC8707709
Gene lists read by software from the paper's tables and supplementary files (Rummagene). Names were converted to human gene symbols, whatever the organism studied; row order is not kept.

Column: nanomaterials-11-03452.nxml--Gene_Name
Genes (5): BMP2, HGF, TFRC, TGFB1, VEGFA
